Paper: PMC11310345
Source: Rummagene, which extracts columns of genes from supplementary tables. Genes are given as human symbols even where the study used another organism, and not in the table's order.

Column: 41392_2024_1914_MOESM1_ESM.docx-0-Genes
Genes (30): ALG10B, ANKRD33B, BAHCC1, C1QTNF4, CLVS2, CSRNP3, DNAH17, DNAH2, DNAH3, DNAH7, FAT2, HMCN2, IGFN1, ISLR2, KCNG2, LONRF2, MTCL3, MUC12, NBPF20, NKX1-1, PKHD1L1, PLEKHG4B, PTAR1, RIMKLA, SP9, TMEM132B, USP31, ZC3H6, ZNF316, ZNF704
